Paper: PMC4480994
Source: Rummagene, which extracts columns of genes from supplementary tables. Genes are given as human symbols even where the study used another organism, and not in the table's order.

Column: 12864_2015_1489_MOESM4_ESM.docx-0-Gene_symbol
Genes (18): APOD, BMP2, CDK1, CENPA, CHAC1, CLIC3, CORIN, CTH, CTNNB1, HJURP, HMOX1, ITGB3, KRT15, MNX1, PCNA, SLC7A11, SNAP25, TXNRD1
